Gene lists read by software from the paper's tables and supplementary files (Rummagene). Names were converted to human gene symbols, whatever the organism studied; row order is not kept.

Genes (9): DYNC1H1, DYNC1I1, GAPDH, KIF1A, KIF1C, KIF3A, KIF5A, KLC1, KLC2
Column: Table_1.DOCX-0-Gene
Caption: 60 s, and 95°C for 15 s. Details of qRT-PCR primers are listed in **Supplementary Table 1**  Click here for additional data file

Paper: PMC8482798
